Paper: PMC4482078
Source: Rummagene, which extracts columns of genes from supplementary tables. Genes are given as human symbols even where the study used another organism, and not in the table's order.

Column: gkv322.nxml--Standard_Name
Caption: of tRNAs and rRNAs are differentially abundant in yeast grown at elevated temperatures (Table **3**)  Putative tRNA modifying enzymes with differential abundance at 30°C versus 37°CNCS6TRM2PUS7DEG1PUS4TRM9UBA4NCS2NFS1TYW1PUS1NCL1DUS1YKL027WTYW3
Genes (12): ALKBH8, CTU1, CTU2, DUS1L, MOCS3, NFS1, PUS1, PUS3, PUS7, TRUB1, TYW1, TYW3
